Paper: PMC9599983
Source: Rummagene, which extracts columns of genes from supplementary tables. Genes are given as human symbols even where the study used another organism, and not in the table's order.

Column: cells-11-03191.nxml--Gene_Name
Caption: Table S1. The 20 most differentially expressed mRNA and lncRNA transcripts are shown in **Table 3**  The most differentially abundant mRNA and lncRNA transcript fragments in plasma from patients compared with controlsSTAG2NEUROD2MT-ND3MT-ND5MT-CO2MT-ND6MT-CYBMT-ND1MT-ATP6MT-ND4LAL035078.1CXCL14MT-CO1CCDC26MT-ND2MT-ND4MT-CO3BTN3A2MT-ATP8MTRNR2L12
Genes (17): BTN3A2, CXCL14, MT-ATP6, MT-ATP8, MT-CO1, MT-CO2, MT-CO3, MT-CYB, MT-ND1, MT-ND2, MT-ND3, MT-ND4, MT-ND4L, MT-ND5, MT-ND6, NEUROD2, STAG2
